Paper: PMC11323215
Source: Rummagene, which extracts columns of genes from supplementary tables. Genes are given as human symbols even where the study used another organism, and not in the table's order.

Column: v1.xml-Table_1-Target
Genes (5): AKT1, GPX4, GSS, CA9, SLC7A11
